Gene lists read by software from the paper's tables and supplementary files (Rummagene). Names were converted to human gene symbols, whatever the organism studied; row order is not kept.

Genes (12): CHRND, CHRNA3, CHRNA9, CHRNB4, CHRNA7, CHRNB2, CHRNB1, CHRNA6, CHRNA5, CHRNA10, CHRNE, CHRNA1
Column: main.nxml--CHRNs
Caption: 1.5 and FDR <0.05. We detected 12 of the 16 CHRNs among the DEGs (**Table 1**)  Differentially expressed CHRNs in metastatic vs. primary TCGA-SKCM samplesCHRNA1CHRNA3CHRNA5CHRNA6CHRNA7CHRNA9CHRNA10CHRNB1CHRNB2CHRNB4CHRNDCHRNE

Paper: PMC9841360
